Paper: PMC9344575
Source: Rummagene, which extracts columns of genes from supplementary tables. Genes are given as human symbols even where the study used another organism, and not in the table's order.

Column: Table1.XLSX-B_cell-Gene
Caption: Click here for additional data file
Genes (353): PNOC, COMMD6, DDX39B, YBX3, SEC61B, RPS11, PPP1R15A, RAB5C, DAZAP2, JCHAIN, JUN, CD79A, MT-ND6, EEF1D, CYBA, P4HB, CXCR4, ZBP1, MT-CO1, SPIB, GALNTL6, RPL18A, RRBP1, MCL1, RPS10, SPCS3, LIME1, RPS13, BST2, S100A8, RPS17, TNFAIP3, VPS51, RPL7, MT-ND5, SHMT2, ITM2C, CXCR5, RPL8, COTL1, RPL18, TCF25, LGALS1, TUBA1B, BANK1, BTG2, RHOB, HLA-C, HLA-DRA, RPL27, TAP2, TRAPPC5, STAT1, RPL17, LCN8, HLA-DQB1, RPL19, RPL10A, DERL3, RPL13, PPIB, RPL41, CD37, NBPF26, UCP2, ZFP36, MANF, SDF2L1, CALM2, EIF3F, RPL15, MYDGF, RPLP1, PDIA4, RPLP2, RPL13A, MT-ATP6, IRF1, CCND3, LYN, BTG1, RPS23, SMIM14, EEF1A1, TMSB10, HSPA5, RPS7, ARPC1A, IL2RG, ABCB9, UBE2L6, CALR, ARPC4, PTPRC, ARPC1B, RPS18, COX5A, SSR3, SWAP70, EIF2AK2, BCL7A, KLF6, LAPTM5, CORO7, MT-ATP8, ADTRP, LAP3, JUNB, RPS21, RPL32, CNN2, UBA52, UBE2V1, RPL3, AHNAK, NME2, RPSA, CORO1A, RPL35A, MT-CYB, HCLS1, SLAMF7, RACK1, HLA-DRB1, SEC11C, ODC1, RPS12, RNASEK, NACA, S100A1, FNDC3B, HLA-B, APBB1IP, DUSP1, PTPN6, FAU, PRDM1, PNRC1, ATP5PO, LMAN2, CD38, RPS16, JUND, NOSIP, RPS19, CD69, NDUFB8, EIF3D, ICAM3, PMAIP1, EIF5A, SUB1, MT-ND4L, RPS4Y1, RPS10-NUDT3, PFDN5, TXNIP, NFKB1, ABCA6, RPS9, RPS29, HLA-A, HLA-DMA, FCRLA, HSPA8, ARL4A, RPS28, RPS20, PSME2, CD83, PCBP2, PSMA2, RPL9, RIPOR2, PABPC1, RPS25, TOMM7, TNFRSF17, HM13, PTPRCAP, ACTB, IFI30, HLA-DQA1, TMEM258, EEF1G, RPS4X, RPL11, HLA-DPA1, RPL34, ISG20, AQP3, TXNDC5, KLRK1, FOSB, FXYD5, RPS27, ADK, EIF3L, HLA-DRB5, LMAN1, RPL30, CD52, TOMM6, GAPDH, B2M, IGFLR1, S100A9, ARHGDIB, CD180, IFI6, SLC25A6, DRAP1, HNRNPA0, RPL14, FBL, LTA4H, MS4A1, RPL6, SEC61G, FTH1, TAGLN2, HBB, LY86, GLIPR1, BLCAP, SNX9, PDIA6, IRF7, UBE2W, TMBIM4, SSR4, RPL10, EEF2, RPL22, RPS3, RPS6, CD1C, PCBP1, PLD4, MAP3K8, CYB561A3, NDUFA13, TPT1, HLA-DPB1, CRIP1, HVCN1, RPL21, FCMR, RPL5, RPL38, RPS5, APOD, CSNK2B, IFI44L, RPL37A, MT-ND4, XBP1, PELI1, FKBP11, DDX3Y, TUBA1A, TCL1A, LSP1, CSRNP1, PTP4A1, VAMP2, MX1, TSC22D3, BRK1, EVI2B, TRIM22, IFITM3, HLA-DQA2, RPL26, SRGN, KLF2, RPS14, RPS15A, MT-ND2, NFKBIA, RPL29, FCER2, LIMD2, RPL28, ITGB2, CD74, COX6A1, SYPL1, RPL4, IFIT3, RPL23A, EIF1, CD27, RPL37, PLSCR1, VOPP1, IFITM2, MBD4, RPS26, NOP53, RPL23, CHCHD10, MT-ND1, MT-ND3, DAXX, MZB1, ACTG1, RPS8, EGLN2, HSP90B1, LY6E, NAPSA, RPL12, RPL39, HLA-DMB, SLC2A3, ISG15, EPSTI1, MT-CO3, XAF1, SNX3, MT-CO2, SYNC, ANXA6, ELL2, RPS2, SELENOS, TXNDC11, RPS27A, CD79B, LTB, FOS, TBC1D10C, RPL7A, STAG3, RPS3A, TUBB, IFITM1, HLA-DOB, IER2, EEF1B2, PARL, HSP90AB1, P2RX5, EIF4A1, CHPF, CD82, SNX2, RPL36A, TRA2B, IFI27, RPL36, KDELR2

Column: Table1.XLSX-CD4_T_cell-Gene
Caption: Click here for additional data file
Genes (628): TRMT112, CCNL1, VKORC1, NDFIP1, IFI44L, FCMR, IL2RG, EDA, STK17B, CD99, CIRBP, RPS29, NDUFB4, CDC42EP3, DDIT4, STK17A, PTGER2, ERAP2, PCBP1, C12orf57, EIF1, BRK1, IL7R, PSMB9, EIF5A, RPL37A, FOS, RBM27, MT-ND4L, SCAND1, RPS24, LBH, HSPA5, RPS21, LAT, HSPE1, DDX60, XBP1, RPL18, S100A12, MX1, CISH, ARPC4, MACF1, RAB5C, RPL35A, RPL13A, HBA2, NOP10, IFI35, G3BP2, UQCRH, MRPL41, LDHA, SUB1, PIM1, NDUFV2, RPS13, LMNA, EMP3, MIF, ACTG1, ABHD14B, HLA-E, RPL7, PSMA7, XAF1, RPS17, RPL28, RNMT, RPL15, BOLA2, RPL37, DDX39B, IFI27, EEF1D, GAPDH, RBM8A, IL32, SH3YL1, RPL19, GPR183, HSPD1, UXT, TENT5C, PCGF5, COX6A1, SELL, CCR6, TMSB10, MAT2B, RPS11, TUBB4B, RPSA, RAB4B, RNASEK, GNG5, RPL27, PBXIP1, RPS15A, UQCR11, GIMAP7, SH3BGRL3, SRM, CALM2, SOD2, HLA-C, ABRACL, NHERF1, SOD1, ATP5F1D, BTG2, HNRNPA1, RPL4, SEMA4D, CNBP, DDX24, PPIA, RPL23, TNFAIP3, UBL5, LY75, RHOC, RPL30, PSMD7, EID1, COX4I1, FAU, RPL41, AHNAK, TMA7, EIF3K, COX7A2, SMCHD1, ARLN, RPS3A, CD74, RNF149, CCL5, IFI44, ZFP36L2, MT-ND1, MRPS24, CALR, IL16, LDHB, TPM3, CDKN2D, IDS, RPS8, STAT1, NDUFA13, RPL12, GIMAP4, SSR2, NDUFC2, NFKBIA, NDUFA7, CITED2, TRAPPC5, SP110, RPL34, HBB, DUSP2, YPEL5, RPL23A, CHCHD10, ATP5F1E, HERC6, CLEC2B, CHURC1, PIM2, ANXA6, ERH, MT-ND4, TSC22D3, EIF1AY, MT2A, DDX21, RPL17, TUBA1A, RBM4, SCGB3A1, UQCR10, CXCR4, RPL35, RHOA, HNRNPF, FLI1, NBPF26, RPS28, TMBIM4, RPS4X, COMMD6, RPS5, SMDT1, IFIT1, GPS2, CD3D, AP3M2, PTOV1, STAT3, RPL11, HLA-B, ATP6V0E1, LTB, ZFP36L1, CD82, PTMA, KRT10, GADD45GIP1, CXCR3, HIF1A, SSU72, SAMD9L, ATP6V0C, NUCLEOLIN, RPS3, HMGB1, GHITM, FTL, CSNK2B, TMC8, EPC1, PSME2, ENO1, FTH1, ISG20, CAMK4, AREG, DRAP1, ICAM3, MAN2B1, TCF7, CD69, KLRK1, RBM39, LGALS9, SERF2, CTBS, JAK3, CD44, RPS18, PPP1CA, PCBP2, SRGN, DNAJB1, BTN3A2, IFITM3, CSRNP1, YWHAZ, NDUFB9, TUBB, CD27, HSPA8, UBE2V1, RPL6, FOXP1, CHMP5, IL4R, RPL10, EEF2, SHISA5, HSP90AA1, ATP5PO, PYCR2, NFKBIZ, COMMD7, SFXN1, ACTB, LY6E, ARF6, CD3E, CD247, EIF3L, SRSF5, EIF2S3, GIMAP1, RPS14, CD52, RIPOR2, RPS23, KLF9, RPL5, NDUFA6, ITK, CDKN1B, ATP5F1A, PLSCR1, EIF3G, MT-ND2, FGD3, BCL2, PTP4A2, ARPC2, UBC, MT-ND3, MT-ATP6, SKP1, SOCS2, PCED1B, ADTRP, RPLP0, RPLP2, SARNP, LY9, IFI6, NDUFB8, TPI1, RPS15, EEF1A1, KLF6, C20orf204, PRR13, FAM13A, NOL7, GPRIN3, RSBN1, CRIP1, COX5B, CALM3, RPS19, C1QBP, EEF1G, DPYD, FOSB, AQP3, RPL10A, SRP14, LSP1, CCND3, FKBP5, SASH3, RPS12, RGCC, RPL21, EIF3F, SOCS1, SSH2, CORO7, ARPC3, ATP5MF, CD48, HINT1, SF1, PDK1, CYCS, PABPC1, RAC2, ITGB1, IFNGR2, HOPX, PHF11, PTP4A1, CHCHD2, COX7B, PPP1R2C, CYTIP, TSNAX, MT-CO2, UQCRFS1, ARL4A, EVI2B, ZFP36, SUN2, PPP1R15A, NOP53, UBE2D3, GIMAP5, XRN2, RPL26, TAGAP, CD3G, RPL31, LITAF, CNN2, CRIP2, TAGLN2, PFN1, COX8A, UGCG, BACC1, ODC1, CCNI, TPT1, BTG1, RPL18A, RAN, EIF4A1, EIF4G2, CD40LG, RPS9, PNRC1, HLA-A, RPL29, PSMA2, EEF1B2, IRF7, RHOB, RPS4Y1, APBB1IP, GABARAP, RPS26, MYL12B, OAS3, MT-ATP8, ANXA1, UPP1, CRYBG1, EIF3E, HERC5, MT-CO1, UTY, MYADM, C16orf54, TBC1D10C, RNPEPL1, GATA3, IFIT3, RPL36A, MYL12A, RAC1, RPL8, RACK1, MYC, TMSB4X, IFI16, IFITM2, PFDN5, TRAF3IP3, CFL1, NME1, ZNF101, CMPK1, B2M, TXNIP, RPS20, KLF10, PTPRC, RCSD1, NACA, PSMB3, DNAJA1, NCOR2, EIF2AK2, PRDM1, SAT1, TAP1, PSMB1, ARHGAP9, RPS16, ITM2A, S100A8, TOMM6, MCL1, COX5A, ARID5B, RPL39, MT-ND5, TBCB, VCAN, USP15, RSAD2, SP100, IFITM1, IER2, ADAR, RPL3, TRIM22, UCP2, RPS6, PELI1, IL6R, GPX4, RPS25, SNU13, S100A4, TOMM7, COX6C, EIF3D, S100A6, TRAPPC1, RPL22, RPLP1, PPDPF, PSME1, CIB1, NR4A2, REXO2, UBALD2, MBNL1, STMN3, S100A9, ARPC1B, HSP90AB1, GLIPR1, COTL1, GYPC, SLC2A3, MX2, RSRP1, HLA-F, JAML, TAP2, PAK2, PLSCR3, SESN3, OST4, ITGB2, LCP2, NOG, JUN, IRF9, VPS51, RPS27A, EGLN2, ISG15, SRSF10, MT-CO3, TNFSF8, CD2, RPL36, RPL38, CYBA, OAZ1, PPIB, PARL, GPSM3, ARL4C, OAS1, RHOH, LYZ, KLRB1, SARAF, LIME1, VAMP2, ST13, PTGER4, PTPN1, NME2, RPS27, RPL32, BST2, ACTR3, EPSTI1, MYL6, GADD45B, RPS10, TNFRSF1A, PLAC8, FBL, RPS2, DUSP1, HNRNPA3, HNRNPA2B1, CTSD, NPM1, RPL13, LGALS3, LDLRAP1, ARPC1A, S1PR1, ARHGEF1, JPT1, CMPK2, DDX3Y, EPHX2, KLF2, PDE4B, MT-ND6, SRSF7, RPL36AL, MRPL20, PMAIP1, GUK1, CD55, GSTK1, RPL24, UBB, UBE2L6, UBXN4, EVL, BCL11B, ANKHD1, PPP1R18, MT-CYB, ELOB, NDUFA11, SORL1, TMBIM1, RNF213, NELL2, ARHGAP45, ARPC5L, SYNJ2BP, EIF3H, SBDS, SOCS3, RPL27A, RBL2, TRAT1, PTPRCAP, PRDX2, MYOM2, JUNB, PARP9, RPL9, LCK, SGSM3, RPL14, PIK3IP1, NOL12, RPL7A, CDC25B, DDX5, ARID5A, TSHZ2, ARL6IP1, NSD3, NFKB1, ARL6IP5, TOB1, UBA52, RPS7, LAPTM5, EIF4B, HADHA, PRDX6

Column: Table1.XLSX-CD8_T_cell-Gene
Caption: Click here for additional data file
Genes (666): GZMK, HMGN3, RPS3, CALR, DUSP1, CD300A, ANXA2R, DRAP1, RPL24, SNU13, GLIPR1, FKBP5, YPEL5, IFITM2, RPS15A, UGCG, RPL36A, RPS17, RPS29, RPS27A, XRCC6, TSC22D3, ARPC5L, NFKBIZ, RNPEPL1, RPL31, GSTP1, GTF2B, LEPROTL1, DNAJA1, RPS27, ATP5PO, ATP5F1E, LCP2, PSMB3, BST2, FLNA, IFIT3, SOCS1, SERF2, ATP6V1G1, KLRC2, UBE2V1, RPL10, CD8B, LTB, FCMR, NDUFV2, RPL18A, HLA-F, STMN3, PNRC1, PIM2, PLEK, DDIT4, PARP9, CCL4, G3BP2, SH3YL1, RAB37, UCP2, IL7R, APOBEC3G, DDX24, RPS9, GZMB, PASK, LRRN3, NR4A3, HERC6, RPL39, RPL36, PTMA, SRGN, GIMAP5, UQCR11, RPS16, HCST, TBC1D10C, CALM1, EIF3G, CMPK1, GZMA, UBE2L3, FBXO32, RPS4Y1, MRPL20, S100A4, MYL12B, NME2, GIMAP4, ADGRG1, CD55, PSME1, RBX1, TSNAX, ZNF683, ACTB, AHNAK, JTB, PBXIP1, NBPF26, CNBP, TAGAP, LGALS1, STAT1, CCND3, VIM, PDIA3, FOS, NOP53, TRAM1, SGSM3, GZMH, ALKBH5, HOPX, SLFN5, NDUFA11, TMEM258, RPS7, PTGDR, MT-CYB, RNF125, RGCC, COMMD6, CITED2, USP15, PFDN5, TMBIM4, GADD45B, JUNB, RACK1, TUBA1B, NOP10, SFPQ, RPL28, HINT1, RPS25, SNRPB, RPS20, PSMB9, RHOH, RPL4, FOSB, MX2, S100B, EEF1D, RAN, DDX3Y, DDX39B, DYNLT1, RPL3, UQCRFS1, RPL26, SH2D1A, PCBP2, TXNIP, TYMP, LYAR, SMDT1, EIF3K, LIME1, PCBP1, ADAR, RSRP1, CTSC, NACA, RPL22, MATK, MT-ATP8, CSNK2B, HLA-A, SCML4, BAX, MAN2B1, KLRG1, RPS3A, NDUFA7, CCR7, LDHA, JCHAIN, SNRPG, RASSF1, ELOB, FTL, PSMA2, LAG3, SRSF7, TSC22D4, ACTR3, RAC2, CLIC1, ARID5A, BLOC1S1, MT-ND6, COX4I1, COX8A, HSPD1, UBL5, COMMD7, RPS10, CST7, HIF1A, UPP1, SIRAL2, KLRD1, RPLP0, BTG2, CDC42EP3, RPLP1, NFKB1, LBH, TMSB10, CAMK4, ODC1, NDUFB9, CHMP5, SHISA5, FTH1, HADHA, RPL15, HLA-E, PCED1B, SUMO2, RPS21, IFITM1, RPSA, BIN2, ARHGAP45, RPLP2, TAGLN2, EIF2AK2, MT-CO1, RPL19, PRDX1, TRMT112, RPL7, SUPV3L1, RPL7A, NOSIP, RPS15, RBMS1, EVI2B, CYTIP, LDLRAP1, SAMD9, ARHGAP9, MT-ATP6, NDUFC2, RPS11, EEF1G, S1PR1, PTPRC, PDE4B, PIK3IP1, ATP2B4, RNASEK, IL16, ARHGAP25, IL2RG, PYCR2, S100A11, DUSP2, CD8B2, TC2N, MIF, RPL13, CALM3, TPM3, WDR1, GIMAP7, RPL5, FCGR3A, CD69, PTP4A2, ANXA2, CD8A, ARPC3, RPL12, CLPP, ARL6IP1, LGALS9, BCL2, LCK, C12orf75, NKG7, GPS2, ZFP36, PRDM1, EOMES, LAP3, FCRL6, PARL, TAP1, PRR5L, PIK3R1, CYBA, IFIT1, CD38, PTGER4, STK17A, RPL35, TBX21, ITK, HSPA8, SFXN1, HERPUD1, MYADM, OASL, MYL12A, COX5B, NDUFS5, CRIP1, RPS28, ABHD14A, SYNE2, LYZ, KLRC4, EIF3F, CMPK2, RPL17, COX7A2, TOMM6, S100A6, PPDPF, EMP3, MAT2B, ISG20, TRA2B, CD3G, FBL, PLSCR1, DDX5, IRF9, HLA-DPA1, CXCR4, NDUFA6, CFL1, RPL29, SH3BGRL3, CD52, RAP1B, CCDC85B, CYCS, RNMT, MT-ND2, EIF5A, EGLN2, S100A9, SARAF, STAT3, IFRD1, RPL23, TUBA1A, CD99, SYNGR1, COX6C, ADGRE5, ARPC4, TNFRSF1A, PROK2, SNX15, EEF1A1, TPT1, PHF11, PPP1R15A, SOCS3, ITGB2, IFI35, FUS, RAB4B, ARID5B, ZBP1, HIGD1A, MYL6, ACTR1B, FGFBP2, GNB2, GNLY, CRYBG1, ERH, STK17B, ARPC1A, RPS12, RPL37A, SEC61B, HLA-DPB1, IFI27, LITAF, JUND, PTPN6, NFKBIA, ARPC1B, RPS5, IL32, CTSW, NR4A2, S1PR5, PTPRCAP, KLRK1, BRD2, YWHAH, LDHB, UXT, NSMCE3, DTX3L, UBA52, POMP, RPL35A, B2M, ATP6V0E1, IFI6, TNFAIP3, PTP4A1, ICAM3, PPIA, RPS2, IFITM3, RPS4X, VAMP2, RPL41, RPL18, RPL10A, TOMM7, SP110, BRK1, GABARAP, PPIB, CXCR3, TNFSF8, SERBP1, PSMA7, MT-ND3, GADD45GIP1, LY9, RPL9, CTDSP1, TAP2, BTG1, RPL34, CHCHD10, HNRNPA3, UBB, ATP5ME, HSP90AA1, S100A8, KLRC3, ATP5MF, ATP5MJ, KLRB1, IFI44L, SLC2A3, RPL38, RAB5C, ANXA1, RPS8, EAPP, IFI16, EIF3L, SYNC, SSR2, RPL27, DDIT3, KRT10, APBB1IP, LAPTM5, PMAIP1, LOC102724023, DBI, PSMA6, MT2A, TUBB, PDE4D, LSP1, KLF6, RPS19, RPS26, HERC5, IFI44, UBE2L6, EPSTI1, SP100, PABPC1, MBNL1, IER2, FLT3LG, PIM1, PPM1K, OAS1, GRK6, TRIR, TMSB4X, SEC61G, CCNL1, EEF1B2, PCGF5, OXNAD1, SASH3, RPS23, IRF7, LEF1, SNRPD1, MT1X, RNF187, RPL6, RBM8A, CMC1, MCL1, IL10RA, RPS24, MT-ND1, MGAT4A, MYDGF, SCAND1, RNF213, CORO7, CYTH4, RPL37, RPL30, CD3E, RPL8, CIMAP1B, ITGB1, NHERF1, OAS2, PFN1, LAMP1, RPL11, FGR, KHDRBS1, UTRN, ANXA6, DENND2D, SMCHD1, MT1E, TRAF3IP3, BCL11B, DDX21, PSAP, SUN2, ATP5F1D, SRSF2, MX1, CDC25B, MT-ND5, DDX60, TRIM22, SYTL3, HNRNPA1, SRM, SRSF5, PTGER2, ACTG1, SELENOH, RPS13, RBM39, PSMB10, RPL21, MAL, GAPDH, EIF4B, RBL2, COX6A1, CD48, TMEM123, KLF2, ZFP36L1, EIF1, SGK1, RHOC, MT-ND4L, RPL13A, CDKN1B, CTSD, SUB1, HLA-C, PRR13, PRSS23, CCL5, RPL23A, SNRPD2, MRPL41, TMA7, ARF6, EEF2, PRDX5, TMEM109, HLA-B, JUN, NELL2, RPS18, LIMD2, XCL1, UBC, PSME2, MT-CO2, ADRB2, ISG15, LY6E, PRF1, NOG, RPL14, VKORC1, TOB1, SBDS, UBALD2, ARHGDIB, RPL27A, GIMAP1, CASP1, RPS14, GHITM, C12orf57, AREG, RPL36AL, GNG5, TCF7, CISH, RAC1, ZFP36L2, RPS6, MT-ND4, PLAC8, ENO1, NDUFA13, SAMD9L, MT-CO3, GBP5, ZFAND5, APMAP, FAU, SNRPC, SELL, KRTCAP2, EFHD2, CD27, RSAD2, SH3BGRL, EIF4A1, HSP90AB1, CHCHD2, CD74, XAF1, ERAP2, ALOX5AP, UQCR10, SLC25A6, PSMB1, HSPA5, SUMO3, AOAH, DNAJB1, HBB, MYC, TRAPPC5, NDUFB8, SPSB3, COTL1, ARL4A, FKBP11, HLA-DRB1, RPL32, BTN3A2, CSRNP1, XBP1, PSMB8

Column: Table1.XLSX-Natural_killer_cell-Gene
Caption: Click here for additional data file
Genes (396): PSME2, RPL37A, CFL1, MT-ND6, PNRC1, MT-ATP8, HSP90AB1, IL16, S100A4, IFIT3, RCSD1, MT-ND2, EIF4B, HSPA8, PSMB9, MYL12A, BAX, KLF2, FBL, RPL11, SUN2, RPL39, EEF2, GIMAP7, RPL3, TMA7, JUN, GIMAP5, LAPTM5, CD48, TPM3, RPL10A, GNLY, CXXC5, OAS1, OAS3, SH2D1B, FGR, CSNK2B, GADD45B, FCER1G, RPS6, BTG1, MT-ND5, JCHAIN, RPSA, TPST2, RAP1B, RNPEPL1, RPL13, RPL23A, IRF9, IFI35, IL2RB, CMPK2, ISG15, KIR3DL1, NFKB1, RPL24, USP15, IFNAR2, ADAR, LGALS1, RPL38, EIF1, HSP90AA1, RNF187, CTSW, CD69, GZMK, GSTP1, IL10RA, CDKN2D, NDUFA13, ICAM3, RPL18, S1PR1, SAMD9, RPL19, RPL23, PRKCH, PRMT2, OAS2, NHERF1, TOMM7, EEF1B2, RPS29, PIM1, CORO7, AHNAK, COMMD6, RPL35A, ARPC1B, RPS27, FOSB, CITED2, ARPC4, RPLP1, CCL5, CPNE1, TMEM123, PDCD4, LGALS9C, CD7, TBX21, HLA-DPA1, MT-CYB, SP110, EIF3L, TYROBP, RBL2, RPS19, SH3BGRL3, KLRC2, MT-CO3, RPLP2, BTN3A2, KLRB1, ZFP36L2, UBE2V1, RPL27A, SASH3, DUSP2, MT-ATP6, PTPRC, LGALS3, FKBP5, ATP5F1D, LAMP1, TUBB, NKG7, RNF213, CMC1, PPIB, ALOX5AP, HLA-DRB1, GZMH, KLF6, PSMB8, ATP5F1A, IL2RG, RPS25, PABPC1, FGFBP2, NFKBIA, RPS4X, EMP3, PARP9, KLRC4, RPL4, SYTL3, TYMP, RHOA, RPS13, ZFP36L1, RPL27, RPLP0, DUSP1, GSN, ADRB2, IL32, PTP4A1, DDIT4, S100A6, CD247, HLA-DPB1, RPL29, LCK, FHL3, PTPRCAP, IRF7, USP9Y, FAU, GNB2, OASL, S100A9, MT2A, RPS24, TPT1, RPS7, MBP, RPL36, EIF2AK2, LYZ, OSTF1, RPL41, PPDPF, AKR1C3, ITGB7, LAG3, PRF1, SPON2, DDX3Y, LY6E, CD3E, RPL17, PPP1R15A, RPS26, VAMP2, HNRNPA0, RPL13A, SELPLG, RPS16, PMAIP1, EPSTI1, PRDM1, PSME1, RACK1, BTG2, IFITM1, LAIR2, RAC1, ATP5PO, IFI16, RPL5, RPL10, CST7, RPL21, KLRF1, S100A11, EEF1G, TSC22D3, RPS5, B2M, JUNB, RPS15A, MT-ND1, CIRBP, LCP2, ISG20, SAMD9L, EEF1A1, APOBEC3G, TRIM22, RPS3A, KLRC3, GNG5, IGFBP7, PLSCR1, GIMAP1, DTX3L, RNASEK, MT-CO2, RPL6, TMSB4X, C1orf162, CTSD, RPL7A, TNFRSF1A, HSP90B1, COX6A1, RSAD2, RPL36A, UBE2L6, CD99, IER2, HOPX, RPS9, PCBP2, RPS4Y1, IFITM3, RPL26, CD3D, XCL2, MYOM2, NME2, PTGDR, EIF5A, RPS3, RPS28, S100A8, COMMD7, LGALS9B, PBXIP1, RSRP1, CDC42, HLA-B, MAPRE2, WDR74, RPL32, MAP3K8, VIM, CALR, IFI44, RPS14, UBA52, EEF1D, CD160, SMCHD1, C12orf75, TTC38, JAK1, RPL7, SHISA5, TOMM6, EIF4A1, RPS20, PLEK, RPS17, TXNIP, CD3G, XCL1, TRAF3IP3, ARF6, PDE4D, TMSB10, SP100, IFI44L, TYMS, FTH1, STAT1, RPS12, RPS8, CD300A, PTGDS, NACA, IFNG, POMP, EIF3G, RPS2, NDUFB8, CX3CR1, IFI6, BST2, ACTB, PCBP1, MKI67, LTB, NCR1, RPL34, RPL37, RPS27A, YPEL3, CD74, GAPDH, SELL, MT-ND4L, TUBA1B, PVRIG, KLRG1, RPS21, DOK2, RPS18, RPL28, DDX5, AREG, RASSF1, KLRK1, XAF1, SRGN, MX2, RPL30, PRSS23, IFI27, XBP1, TBC1D10C, STK17A, RIPOR2, CD52, RPS10, PSMA2, CD38, FOS, TNFAIP3, ZAP70, APMAP, RPL15, RPL18A, GLIPR1, IFIT1, ITGB2, IFITM2, ANXA2, GZMB, HLA-C, CYBA, RPL14, HLA-A, CXCR4, ITGA6, HBB, TC2N, ARHGAP9, DRAP1, MX1, SLC25A6, RPL9, MT-ND3, RPL31, LGALS9, RPS15, RPL22, MATK, CLIC3, RPS23, MT-ND4

Column: Table1.XLSX-Dendritic_cell-Gene
Caption: Click here for additional data file
Genes (759): SDCBP, MS4A7, RNF130, EEF2, S100A11, HCK, RPS16, INSIG1, FOS, EIF1, ERGIC3, MX2, SSR1, ICAM3, AEBP1, PSMB8, RPL7, NCF2, CCT7, RAN, TAGLN2, PGAM1, HLA-C, PTMA, MT-ATP6, NR4A2, RPL37, AIF1, BAG6, SERINC3, AHR, SOX4, RPS4X, IL10RA, HSH2D, RPL28, KLF4, ETV6, HSPA5, RNF213, ISG20, NME2, IRF8, UGCG, CTSB, C12orf57, TMEM176B, NDUFS8, ATG16L2, FCGR2B, HIGD1A, IL6R, RPL39, PLXDC2, SNX3, GZMB, PLAUR, PLD4, TTC3, RPS11, RPL12, FTH1, CPQ, ZFHX3, BRK1, EEF1A1, HSP90AB1, FGL2, VIM, NDUFB1, RPL8, UBA52, FBXL5, IL2RG, EIF3D, ALDOA, TMBIM4, NDUFC2, ANXA6, RBM3, A1BG, RPL3, IRF7, HIF1A, MZT2B, PTPRM, HERC5, TYMP, SLC25A3, PLSCR1, NDUFA11, FTL, ITM2C, MT-CO1, MSN, NBPF26, CMTM6, FES, CIDEB, SDF2L1, LGALS2, GPS2, SPINT1, CPVL, CDKN1A, EEF1G, MYADM, TRIM22, LSP1, LY86, RNF149, HNMT, KLF6, ITGAE, RPL13A, STMP1, LDHA, TMSB10, LRRC25, RPL18, RPL26, MYL6, ATP5F1A, DPEP2, IFT20, B2M, PARP14, RASSF4, EIF4A1, MARCKS, RPL6, NDRG2, IFI27, NCF1, EFHD2, NDUFS2, SARNP, CALM2, ZDHHC1, HLA-DQB1, MRPL23, TNFAIP2, CUEDC1, OAS2, EEA1, TMEM8B, SAMD9L, PSMA3, CMPK2, UBE2L6, MAFF, PLB1, FLI1, SLC43A2, LILRB2, GDI2, AR, FBL, HLA-DQA2, BST2, CORO1A, CCDC50, EIF2S3, PPDPF, LMNA, SH3BP5, UBA1, LST1, STXBP2, CNPPD1, HNRNPDL, EIF3E, ST13, TIMP1, STK17B, CD44, HNRNPA2B1, RPL23, VAMP5, RPS21, LTA4H, RPL37A, ATP6V1B2, CAP1, APLP2, CXCL16, CYBA, BCL11A, RPLP2, ARPC4, STMN1, PSME1, COX5A, ARPC1A, MPEG1, C12orf75, RAB24, S100A9, POR, ALKBH7, RAB4B, IFI16, RPS8, TRAPPC5, JUN, RPL30, DUSP1, RPL41, ADAR, NUCKS1, NUCB2, IGSF6, NLRP1, CLEC7A, TPI1, MS4A6A, ILK, RNASEK, CTSZ, RPL34, BLOC1S1, BAIAP2, RPL23A, PTPN1, P2RY13, TPM2, TMEM109, RPL9, SUB1, CYYR1, MAP1LC3B, RPS27, COX6A1, TCF4, CPPED1, C1orf162, PPA1, NR4A1, COMMD6, RPS7, DECR1, TIPE2, TRAM1, IFI44, CACNA2D3, SP100, DOK2, RPL10, LRMDA, PMF1, CLEC4C, GSN, FGR, PDLIM2, GNG5, CALR, HLA-DPB1, PARP9, PLAC8, RPS5, CHMP1B, HADHA, GAS6, ACTR1B, MT-CO2, TUBA1B, LAT2, RAC1, PLBD1, PTAFR, RGS2, NRROS, PARL, RPL5, IFNGR2, SLC40A1, MAP1A, PSMB3, RRP12, RPL35A, PILRA, FKBP5, MYL11, IER3, OASL, TSPO, RPL31, PTCRA, RPS2, CALHM2, HLA-B, SRSF7, CCND3, ARHGAP9, CKLF, PSMA6, TAP1, PSMB1, KIF9, TGFBI, SERPINB1, TOMM7, ACTR2, SYTL1, PPP1R15A, ISG15, TOMM6, PID1, CD33, EIF3F, MT-CYB, NOP53, DDT, IRF4, TXNIP, LYST, PRCP, LGALS3BP, CSF3R, EIF2AK2, ADAM8, IER2, GNG7, RPP21, ENHO, IGFBP7, CIRBP, OAS3, EIF3L, CRTAP, MYO1F, PTGDR2, PPP1R14A, MYL12B, KRT5, PHLDA2, RPL22, RGS14, RPS20, RNASE2, PSME2, KIF22, MFNG, EFNB1, LAP3, IFITM2, RPS24, YBX1, AKR1B1, MT-ND5, PTP4A1, AREG, SERF2, VPS35, CEBPD, KRT10, S100A8, ITGB2, GYPC, NAMPT, RIPOR1, SLC1A5, MX1, PIGS, UNC119, LGALS9, RAB31, PCBP2, IFI44L, CD52, SERPINF1, ADGRE5, GAPDH, CD300C, DDX39B, HNRNPA0, DNASE1L3, FCER1A, LILRB4, PABPC1, FLNA, PRDX5, TPM4, MAGEF1, ARF1, AHNAK, LOC102724023, ALDH2, RPL17, MZB1, EMP3, MT-ND1, IFITM3, RBM14, LYN, IRF5, CARD9, RNH1, RPLP1, NUP214, RAB5C, RASGRP4, RUNX2, MPST, ATP2B1, COMMD3, RPL13, SP110, FPR1, RACK1, CRYL1, JAML, PPIB, LRRC26, DRAP1, RAB11A, MT-CO3, GRN, KLF10, CSF1R, SLC25A6, CCNG1, CFL1, PPP1CA, PPM1K, ARF6, ACTB, KLF2, IL13RA1, RPS23, HSPA8, MT2A, NAPA, UBE2E3, CFP, COX8A, RPL4, GBP1, MGAT4A, LILRA2, RPS28, SYNGR1, MT-ATP8, HRH2, IMPDH2, ADISSP, HEXA, PARVG, CLEC12A, TUBA1A, NFKBIZ, BTG1, RPL32, SHISA5, ZNF385A, C1QB, SAMHD1, ARF5, JCHAIN, RPL38, NACA, CEBPB, RSRP1, RPS14, MTMR11, FCGR1A, HLA-DQB2, CLIC1, CD1C, COMMD7, KCNK6, NCOA4, ATP5F1B, ZNF10, NDUFB8, USP18, RPL11, SAMD9, PIM1, RSAD2, GAA, ID2, FCN1, IL1B, SEC11A, RSL1D1, RPL18A, DUSP2, NENF, SELPLG, CTSD, HERPUD1, TBC1D10C, SOCS3, RPS12, ZFP36L1, RPS29, MT-ND3, PPT1, NDUFA13, CRIP1, LITAF, NAGK, ANXA2, CD1D, RAP1A, IFI6, TNFSF10, NFKB1, TMEM243, RPS15A, SH3BGRL3, SYNC, MCL1, FUCA2, ATP6AP2, PDIA3, PON2, RNASE6, LGALS1, HLA-DRB1, S100A10, FOSB, CAPZA2, RPL36, RPL24, IQGAP2, IL3RA, C19orf38, SERPINA1, SRSF2, RPS19, RPL27, GNB2, MAP3K20, CLEC10A, SPIB, CIMAP1B, S100A6, SERPINB6, FCGRT, IFITM1, LYZ, PPIF, PIM3, CST3, RPL21, HSP90AA1, IRF1, ATP6V0C, SMC6, REX1BD, ROGDI, GLIPR1, TSPAN13, SPCS1, DYNLL1, PSAP, RGS7, CD83, MAN2B1, REPIN1, TKT, OAS1, GNAI2, HLA-DPA1, PPIA, CXCL8, HNRNPUL2, RPSA, HLA-DRA, RIN3, IL27RA, NAPSA, METTL9, RPLP0, AP1S2, GADD45B, RARA, ALOX5AP, CD4, XAF1, CTSH, ATP5F1D, NFKBIA, RASA4, CSTB, PSMA2, CLEC4A, CASP1, MT-ND6, RPS26, ZFP36, COX5B, RPL7A, PLCB2, RCSD1, ADAM15, HIP1, ADA2, MNDA, CA8, CAT, MFSD1, ARPC5L, STAT1, MYL12A, TSPAN32, SRGN, VASP, BTG2, FNTA, TMEM273, TMEM154, SRP14, CHMP4A, RNPEP, RPS27A, ARPC1B, RTN1, JUNB, TNFAIP3, CD86, HLA-A, LGALS3, HACD4, LAMTOR4, TPT1, CAPN2, CSNK2B, RPS6, PRELID1, TMSB4X, POMP, PTDSS1, TAGAP, ATP5PO, LGMN, EGR1, ASAH1, SEC61B, GSTP1, TREM1, SPI1, LY6E, VASH1, ARRB2, CSTA, ITGAX, AOAH, HSP90B1, EEF1B2, NCF4, SSR4, PNRC1, SF3A1, ANXA5, EREG, NDUFA7, SHD, FRMD4B, PFN1, ARHGEF10L, SLC18A2, TLR9, IFIT3, RPS3A, ARL2BP, RPS13, CUL1, SNX10, RPL10A, TBC1D4, SMPD3, TMEM123, HBB, EIF5A, HMGN2, RAB32, MT-ND4L, TPPP3, RPS4Y1, RPS18, SEMA4A, ZFP36L2, GRIP1, RPL36A, PEA15, CMTM3, EPSTI1, HLA-DMB, GAS7, EVI2B, SLC7A5, PTPN6, DDIT4, LRP1, IFI30, RPS10, TCTN3, PCBP1, TST, HLA-E, NPC2, APP, VKORC1, NOL12, RPS3, LILRB3, RPL27A, TESC, IDS, CYB561A3, CPNE1, CCNH, LIME1, MRPS24, TPM3, UPP1, IMPDH1, CLIC3, CALM3, MT-ND4, TMEM14C, PSMB9, HLA-DRB5, CD37, PLD3, GLIPR2, LILRA4, IFI35, CD302, OXA1L, RPL29, ANXA1, CD164, RPL15, TPP1, FCHSD2, COL9A2, RPS17, BTF3, FAU, CD48, TRAF3IP3, SCIMP, DRC8, NAAA, DDIT3, RPL19, SPN, OGFRL1, COTL1, MIDN, UBE2V1, CORO7, EIF4B, TGFB1, FCER1G

Column: Table1.XLSX-Monocyte-Gene
Caption: Click here for additional data file
Genes (660): SERF2, RPL10, LYPD2, RAP1B, ADGRE3, RPS3A, MT-CO2, TNF, HCK, RPS28, CPVL, ARHGAP4, RPL35A, AP1S2, SRGN, TBC1D8, DDX3Y, HLA-DPB1, NOTCH2, SULF2, MT-ND1, HLA-DRA, PLAC8, SEC11A, FAM110A, TPM3, IGFLR1, FTL, RPS27L, CD83, CTSB, RGL4, FCGR3B, HLA-DQB1, DUSP2, CACNA2D3, GPR174, RBM3, PSMB9, C1orf162, TESC, CAP1, ARRB1, ATP6V0E1, CKB, HIPK3, FOSB, RSAD2, RPS10, RPS3, LAP3, MGST1, IFI44, HRH2, TNFRSF1B, PGK1, POMP, INSIG1, FGD3, RPL39, KLF6, C1QA, RPL17, TRA2B, RASSF1, CLIC1, FKBP1A, RHOC, WASF2, GM2A, HNRNPA1, FPR1, CD300LF, FTH1, BLVRA, EIF4A2, ARRB2, MIS18BP1, GNG5, SELPLG, NOP53, CDKN1A, CD52, S100A11, ISG20, POU2F2, PDE4B, LGALS2, TMEM176B, GRK2, P2RY10, PTPN6, IFI30, PPP1R17, FCGR1A, MAPKAPK3, BLVRB, VASH1, GBP1, ZNF217, NAAA, RPL19, CYFIP2, TMEM107, ATP5F1A, RPS26, HLA-C, HNRNPA0, HLA-E, TOMM7, RPS12, RPS29, SAMD9L, NCF1, RPL10A, RPS16, YBX1, UBA52, PCBP2, PTGER4, RPS15A, SH2D3C, MCEMP1, NR4A2, FLT3, LY6E, BTF3, RPS4Y1, RAB20, PTGDR2, DDIT3, TMEM154, LGALS1, MAN2B1, RPL12, AP1M1, HMOX1, BIN2, TGFBI, TRAF3IP3, CD99, COX5B, S100A10, ATM, TMEM176A, KIF22, PECAM1, EGR1, VMO1, ATP5F1B, GDI2, CLEC12A, RPL18A, TIMP1, EIF1, RAP1A, PYCARD, WSB1, SYT17, IDS, MT-ND6, G0S2, INPP5D, SVIL, CAPG, MT-ND3, CD37, SNED1, SOD2, RPL28, SH3BGRL, PLAUR, CD44, RNASEK, CDKN1C, SLC25A6, GNG2, FGL2, SLC25A5, FCER1G, EIF4B, KLF9, CLEC4F, RPL5, CSF1R, TMBIM4, CAMKK2, AREG, GRN, RPL30, ADM, CORO1A, MBNL1, CSTA, KLF2, IFNGR2, ASGR2, C1QB, RPS15, GCA, CDA, PIM3, ATP5ME, STAB1, RPL7A, XRCC6, FOXP1, STXBP2, OGFRL1, RPL7, IFI6, RPS21, CFD, MT-ATP8, EIF3D, QPRT, ARHGEF1, ICAM4, PHF19, S100A6, IFI16, IFI35, RAB37, SLC25A3, FCGR3A, CALHM2, CD48, DDT, S100Z, MT-CO1, MT-ND4, CDH23, SELL, PABPC1, RPL29, MT-CYB, RPL27A, RSRP1, LYST, C12orf57, CX3CR1, EEF1A1, PABPC4, ZNF703, KRT10, HLA-DRB5, RPS24, LILRB4, S100A4, RNASET2, MEF2C, GBP5, RPL18, FLI1, CTSS, TAGAP, RNASE1, COL9A2, BATF3, KNDC1, HP, CCL4, DDX5, IFI44L, C9orf78, RPL26, AIF1, MT-ND4L, ZDHHC1, VAMP2, TMC6, RPL3, ANKRD22, CD14, XAF1, RPS13, MPEG1, CTSA, CDKN1B, MYL12A, WDR74, SLC31A2, GADD45B, NEURL1, NFKB2, ZFP36L1, CAT, APOBEC3A, CST3, TNFSF10, PLBD1, CYP4F22, SIDT2, CIRBP, TUBB, RPL6, TMA7, CEBPD, SAMHD1, HLA-DPA1, MYL6, RPS4X, RBMX, COMMD6, HLA-DRB1, GAPDH, MT-ND5, CCL4L2, COXFA4, RPS27, RPL32, PARP14, RNASE2, PAPSS2, LGALS3BP, DPEP2, PCBP1, MARCO, RPL22, TRIM22, PEA15, GBP2, ATG16L2, CEBPB, PNRC1, PLIN2, RPLP2, ABI3, LMBRD1, CUX1, RPL37, DRC8, MS4A4A, CD4, LILRB1, IER2, PPDPF, RCSD1, DUSP6, RETN, SNX18, PTP4A3, RPL36A, NDE1, GSTP1, BTG2, RPS20, RPL14, IFI27L2, PLA2G7, NHERF1, MYADM, BCL2A1, IER3, RPL8, JUNB, LDHA, P2RX1, ATP6V1F, CYTIP, RACK1, LILRA1, IRF5, CXCL16, SCIMP, BTG1, LST1, RPS2, PSMA7, CYBA, STAT1, TALDO1, S100A9, CD63, NBPF14, PIM1, DUSP1, ARL4C, MXD3, PSMA6, SIRAL2, F13A1, RPS17, PFN1, SRSF5, TMSB10, VAMP8, PMAIP1, HES4, RPL23A, SNAP23, TNFAIP2, NPM1, RPL36, PRAM1, COX8A, CALM2, SLC44A2, RPS5, IFITM2, COX6A1, HSPA5, RASSF5, TPPP3, CMTM3, ZFP36L2, CD47, GSTO1, C11orf21, SPN, SLC7A7, MT-CO3, NACA, SSH2, RPL13, IRF7, MAFB, LKAAEAR1, PSMB3, RPS8, MNDA, CFL1, ATP6V0C, NDUFB9, SORL1, UBC, MAP2K3, UBE2L6, IFIT3, RPLP1, RPL31, FKBP5, CCR1, TNFAIP3, CRTAP, EEF2, RPS19, RPS11, RPS7, PPP1R15A, HBB, CD74, NOP10, ATP5F1E, RGS2, HSPA8, VAMP5, PTCH2, IFITM3, PGD, ALDH1A1, TBC1D10C, MX2, MTSS1, TNFRSF8, SARAF, ZC2HC1A, MX1, LILRA5, RPSA, CD79B, BRK1, TPT1, NFKBIZ, ARPC2, NDUFA13, PSAP, PRELID1, ITGA4, GFI1B, EEF1G, SOD1, EIF4A1, RTN1, ID2, EIF3E, CAMK1, SCART1, MARCKS, OASL, BLOC1S1, RPS14, FOS, CMTM6, CITED2, MAP1LC3B, RAC1, AHNAK, LNPEP, SIGLEC10, NBPF26, CHST7, TOMM6, MT-ATP6, HMGN1, SNX9, ATP2B1, ADA, JUN, PHTF2, HSPA1A, TXN, COTL1, SERPINA1, RPL13A, PFKL, VCAN, RPLP0, SF1, CDIP1, EIF3F, TXNIP, NKG7, MS4A7, IFITM1, SLC2A3, SLC2A6, ASAH1, CCNI, EIF5, AMPD2, UPP1, SH2D1B, CHST2, RABGAP1L, CLEC4A, B2M, NLRP3, ARL6IP5, PSMC4, EEF1B2, GAPT, CLU, VASP, LTB, RPL37A, MT2A, NFKBIA, ADGRE1, RPS27A, OAS3, EIF2S3, LTA4H, PRR5, PLCB2, RNF130, RPS6, IL1B, GPBAR1, CSF3R, HLA-F, LSM4, SOCS3, CXCL8, JAML, CYP27A1, CROCC2, ITGB2, ZFP36, RPS25, IFI27, RNF213, SERPING1, TKT, AP2A1, S100A8, ICAM3, LSP1, FCN1, MS4A6A, EPSTI1, RPL34, EIF3L, CD244, CD163, RPL38, RPS18, PLSCR1, CRIP1, GLUL, NR4A1, TYMP, LGALS3, JAK1, ZBTB16, NLRP1, KLF4, EVL, RPS23, BST2, PTMA, AOAH, PLD4, NAMPT, ARPC1B, GPI, SON, DMXL2, S100A12, FAM20A, FGR, C1QC, IGFBP7, DDIT4, TPM4, NAP1L1, RPL23, TSPO, PKM, DDX3X, RPL4, CTSD, RPL21, SYTL1, PPM1N, DELE1, RHOF, PSME2, PTPRC, RPL11, LYZ, ASPH, IMPDH2, RPL9, IFIT1, RPL15, TMSB4X, SIGLEC1, EIF3H, MARCKSL1, COMMD7, ISG15, CSRNP1, EMP3, HLA-B, CTSH, IER5, CXCL2, TCF7L2, HERC5, DDX17, SEC61B, MT-ND2, PFDN5, TCN2, TNFSF13B, ACTB, TUBA1A, VIM, CCL3, TMEM167A, HLA-A, RPL41, GABARAP, SH3BGRL3, ARPC4, ENO1, UNC119, DSTN, RC3H1

Column: fmolb-09-952626.nxml--Gene_symbol
Caption: genes were selected for detailed analysis for each cell type and are listed in **Table 3**  Essential identified genes for each cell typeIFI44LFOS can be used as a key target for puerarin in the treatment of COVID-19.ZFP36L2MT2ANCR2LY6E plays an important role in immune regulation and participates in the viral infection process of coronavirus.STAT1S100A8
Genes (6): MT2A, NCR2, IFI44L, S100A8, STAT1, ZFP36L2
